Paper: PMC11791979
Source: Rummagene, which extracts columns of genes from supplementary tables. Genes are given as human symbols even where the study used another organism, and not in the table's order.

Column: ADVS-12-2413103-s001.pdf-0-Table_S1_Antibody_List
Genes (15): CDK7 CYP51A1 E2F6 EP300 FDFT1 FOXM1 GAPDH GGPS1 HMGCS1 LSS MVK PMVK SQLE SREBF1 SREBF2
